Paper: PMC13254082
Gene lists read by software from the paper's tables and supplementary files (Rummagene). Names were converted to human gene symbols, whatever the organism studied; row order is not kept.

Column: 41467_2026_71693_MOESM3_ESM.xlsx-12_methylated_allele_activated-Unnamed_2
Genes (1933): A1BG AANAT ABCC11 ABCF1 ABCF2 ABHD15 ABHD2 ABHD6 ABHD8 ABL1 ABO ABR ABTB2 ACAA2 ACKR3 ACOX3 ACSF3 ACSL4 ACTG1 ACTN1 ACTN3 ADAD2 ADAMTS2 ADAMTSL2 ADAP1 ADCY5 ADCY7 ADCY9 ADCYAP1 ADHFE1 ADI1 ADK ADPRM ADRA2C ADSS1 AEN AFAP1 AFAP1L1 AFG2B AHRR AIF1L AJM1 AJUBA AK3 AKAP8 AKNAD1 AKT1 ALDH9A1 ALG14 ALG1L2 ALG8 ALKBH2 ALKBH6 ALOX12 ALOX15B AMOTL2 AMPD3 ANGPTL4 ANGPTL6 ANGPTL7 ANK1 ANK3 ANKDD1A ANKRD12 ANKRD53 ANKRD61 ANP32A ANTKMT ANXA13 AP1B1 AP1M2 AP2A1 AP2M1 AP2S1 AP3D1 APCDD1 API5 APOB APOBEC3C APOBEC3H APOO AQP1 AQP5 ARC ARFGAP3 ARHGAP10 ARHGAP12 ARHGAP33 ARHGAP45 ARHGAP8 ARHGDIB ARHGDIG ARHGEF10 ARHGEF10L ARHGEF11 ARID4B ARL15 ARL4C ARMC7 ARNT ARPC1B ARPC5 ARRDC2 ASAH1 ASB13 ASCL2 ASGR2 ASIC3 ASL ASPA ASPDH ASPH ASPSCR1 ASRGL1 ATF7IP2 ATG4B ATG9B ATL2 ATOH8 ATP13A3 ATP1B1 ATP2C2 ATP4B ATP5MC2 ATP5PB ATP6V1C2 ATP8B2 ATP8B3 ATP9B AUNIP AURKC AXIN1 AXL AZU1 B3GNT8 BACE2 BAIAP2 BAIAP2L2 BARD1 BBS7 BCAR1 BCAS4 BCAT2 BCCIP BCKDHA BCL2L1 BCL2L12 BCL2L13 BDP1 BFAR BICD1 BICDL1 BICRA BICRAL BIK BIN1 BIN3 BIRC5 BLOC1S4 BMERB1 BMP7 BMP8B BNIP3 BPTF BRD3 BRF1 BRMS1L BRSK2 BSDC1 BSG BTBD10 BTBD6 BUD23 C11orf98 C14orf132 C14orf180 C16orf95 C17orf100 C17orf107 C19orf25 C19orf53 C1QA C1QBP C20orf204 C2CD2 C2CD3 C2orf81 C5AR2 C6orf89 C7orf57 C8orf58 CA11 CA12 CA9 CABIN1 CABP1 CACFD1 CACNA1A CACNA1C CACNA1H CACUL1 CAMK1D CAMK2N1 CAMSAP1 CARD9 CARHSP1 CASKIN2 CAST CASTOR1 CATSPERQ CBR3 CBX2 CCBE1 CCDC121 CCDC122 CCDC167 CCDC183 CCDC32 CCDC42 CCDC54 CCDC8 CCDC93 CCDC97 CCK CCN5 CCNE1 CCNF CCNK CCP110 CCR5 CCR6 CCR7 CCR9 CCSAP CD164 CD177 CD1D CD276 CD28 CD300A CD37 CD47 CD68 CD81 CDC25B CDC34 CDC42EP5 CDC6 CDC7 CDH13 CDH15 CDK5 CDKL4 CDKN1A CDNF CDRT4 CDV3 CEACAM4 CEBPB CECR2 CELA3B CELSR1 CELSR2 CEMIP2 CENPN CEP43 CEP72 CEP85 CEP89 CEPT1 CERCAM CERK CERS1 CES1 CES3 CFAP100 CFAP20 CFAP251 CFAP410 CFAP52 CFAP58 CFAP74 CFAP91 CFAP97 CFD CFL1 CHADL CHAF1A CHAMP1 CHGA CHI3L2 CHMP1A CHMP2A CHPF2 CHRD CHRNA10 CHRNA4 CHRNE CHST3 CHST8 CHTF18 CHTOP CIAO2A CIAO3 CIDEC CIMAP1D CIZ1 CLCA2 CLCN7 CLCNKA CLDN4 CLEC12A CLEC12B CLEC18B CLEC1B CLEC4E CLIC6 CLIP4 CLMB CLMP CLN8 CLP1 CLU CMBL CMIP CMTM6 CMTM7 CNDP2 CNIH2 CNNM4 CNPY3 CNR1 COA8 COG3 COG4 COL11A2 COL13A1 COL16A1 COL18A1 COL23A1 COL26A1 COL4A2 COL9A3 COMTD1 COPS9 CORO1C CORO2A CORO2B CORO6 COTL1 COX19 COX4I2 COX6A1 CPLANE2 CPLX1 CPNE5 CPNE7 CPSF3 CPSF6 CRABP1 CRCT1 CREB1 CREB3L4 CREBBP CRISPLD2 CRK CRLF1 CRTC1 CRYGD CRYGN CSDC2 CSF2RB CSF3 CSK CSRP3 CTBP2 CTDSPL CTNNBIP1 CTNNBL1 CTNS CTRC CTRL CTSB CTSF CTTNBP2NL CUL4A CUL7 CXCL6 CYB5R3 CYB5R4 CYFIP2 CYGB CYP11B1 CYP26B1 CYP2J2 CYP46A1 CYP4V2 CYREN CYTH1 DACT2 DAGLA DALRD3 DAPL1 DARS2 DAXX DBH DBN1 DCAKD DCLRE1A DCP1B DCPH1 DCUN1D3 DDA1 DDOST DDRGK1 DDTL DDX1 DDX18 DDX19B DDX46 DEFA3 DEFB1 DEFB134 DENND1A DENND1C DENND2C DENND3 DENND4C DERL2 DESI1 DEXI DGKG DGKQ DHCR24 DHFR DHODH DHRS7B DHX16 DHX32 DIO3 DIP2A DIP2C DIPK1B DIRAS3 DLG4 DLK2 DLX1 DMAP1 DMBT1 DMPK DMRT2 DMRTC2 DMWD DNA2 DNAAF1 DNAAF2 DNAAF3 DNAAF5 DNAH17 DNAI2 DNAJA4 DNAJB12 DNAJB6 DNAJC15 DNAL1 DNLZ DNMT3B DOC2B DOCK5 DOK7 DOLPP1 DOP1B DPPA4 DPY19L3 DRAM1 DRC10 DRC11 DRG1 DSCAML1 DSCC1 DSP DSTYK DUS1L DUSP10 DUSP14 DUSP8 DVL3 DYNC1LI1 DYNC2H1 DYRK1A E2F4 EBF2 EBF3 EBPL ECHS1 ECSIT EEF1A2 EEF1G EEF2 EFCAB11 EFNA4 EGLN1 EIF2B2 EIF2B5 EIF3D EIF4E2 EIF4EBP3 EIF4ENIF1 ELAC1 ELANE ELFN1 ELMO1 ELOVL2 EMC3 EMC9 EMD EME2 EML1 EML2 EML6 EMP1 EMP2 ENDOV ENGASE ENO3 ENOSF1 ENPP2 ENPP6 ENTPD2 ENTREP1 EP400 EPAS1 EPB41L4B EPCIP EPHB2 EPS8L1 ERC1 ERI1 ERICH1 ERMARD ERMP1 ERVH48-1 ESAM ESPNL ESR1 ESYT2 ETFB EVC2 EVI5L EXOC3 EXOC7 EXOSC10 EXOSC5 EZR F11 F13A1 FADS2 FAHD2B FAM107A FAM124A FAM124B FAM167A FAM171A2 FAM174B FAM178B FAM209B FAM222A FAM3A FAM78A FAM90A1 FAN1 FASTKD5 FAT1 FAT2 FAXC FBRSL1 FBXL16 FBXL18 FBXO21 FBXO6 FBXW10B FBXW11 FBXW8 FCAR FDFT1 FEM1A FEN1 FERMT3 FES FGF1 FGFBP1 FGFRL1 FHDC1 FHIP2A FHIP2B FIS1 FLOT1 FLRT1 FLRT2 FMN1 FMO1 FN3K FNDC1 FNDC9 FOSL2 FOXF1 FOXH1 FOXJ1 FPR3 FRMD4A FSCN1 FSCN2 FSTL3 FTCD FUCA1 FUT5 FXR1 FXYD7 GABARAPL2 GAD1 GAK GAL GALNS GALNT2 GALNT8 GALNT9 GAMT GAPDH GARNL3 GAS7 GATB GBA1 GBGT1 GCSH GDF15 GDF7 GEMIN4 GET1 GET3 GFRA2 GGACT GGT1 GHDC GIGYF2 GIMAP7 GIPC2 GJB2 GLI4 GLIPR1 GLIS2 GLRX3 GM2A GMPS GNA11 GNA12 GNAO1 GNG7 GNG8 GOLGA1 GOLGA8A GON7 GOSR2 GP1BA GP9 GPHA2 GPR132 GPR146 GPR153 GPR160 GPR20 GPR68 GPR75 GPRC5D GPSM1 GRAP GRHL1 GRIN1 GRM1 GRN GRPEL1 GSAP GSTP1 GSTT2B GTF2E2 GTF2IRD1 GTF3A GTF3C2 GTPBP4 GUCA1B GUSB GZMM H2AC25 H2AC7 H2AJ H2BC26 H3-3B H3C10 H4C9 H6PD HAAO HACD4 HBEGF HBG2 HCAR2 HDAC7 HEG1 HENMT1 HERC1 HERC3 HES1 HEXIM1 HEXIM2 HEY1 HGFAC HIP1 HIPK2 HIRA HLA-A HLA-C HLA-DPA1 HLA-DPB1 HLA-DQA2 HLA-DQB2 HLA-DRB1 HLA-DRB5 HLA-G HLCS HLX HMG20A HMGCS2 HNRNPH1 HNRNPR HNRNPUL1 HOOK2 HORMAD2 HOXC4 HOXC5 HPCA HPD HPN HRC HSD17B14 HSF2BP HSPA12A HSPA4L HSPBP1 HTRA3 HTT HUS1B IDUA IFFO2 IFI30 IFITM10 IFNAR1 IFT43 IFT56 IFT70A IGF1R IGF2 IGFL2 IL17RA IL17RE IL1A IL2RA IL32 IL36R INHBB INO80 INO80D INO80E INPP5J INSIG1 INSL3 IP6K3 IQANK1 IRAG1 IRAK1 IRF2BP1 IRF2BPL IRS2 IRX3 IRX6 ISCU ISY1 ISYNA1 ITGA3 ITIH4 ITIH5 ITPK1 ITPR1 ITPRIPL2 IWS1 JADE2 JMJD7 JPH4 JSRP1 JUP KANK3 KAT2B KBTBD11 KBTBD8 KCNE3 KCNF1 KCNJ9 KCNMA1 KCNN3 KCNQ2 KCTD11 KCTD17 KDF1 KDM2B KDSR KGD4 KHDRBS3 KIAA0753 KIAA1549L KIAA1755 KIAA2013 KIF17 KIF1A KIF1C KIF20B KIF26A KIF26B KIFBP KIFC1 KIRREL3 KLC2 KLF16 KLF2 KLHDC7A KLHDC8A KLHL17 KLHL24 KLHL30 KLK11 KLK13 KLKB1 KMT2B KNDC1 KPNA3 KRCC1 KRR1 KRT15 KRT27 KRT34 KRT5 KRTAP5-6 KRTAP5-9 KSR1 L1TD1 L3MBTL2 L3MBTL4 LACTB2 LAIR1 LAPTM4A LARGE1 LARP4B LAX1 LBHD1 LCN6 LCP1 LEFTY1 LEPR LGALS2 LGI4 LHB LILRA6 LIME1 LIMK1 LINGO1 LLGL2 LMAN1L LMAN2L LMF1 LMF2 LNPEP LPA LPAR1 LPCAT3 LPIN2 LRCOL1 LRFN1 LRIF1 LRP10 LRP3 LRPAP1 LRRC10 LRRC27 LRRC32 LRRC37A2 LRRC37B LRRC41 LRRC42 LRRC56 LRRC75B LRRN2 LRWD1 LSM3 LSM4 LSP1 LTB LTBP4 LTF LUC7L LXN LY6E LYAR LYG2 LYNX1 LYPD1 LYSMD1 LYST MAB21L4 MAD2L2 MAF1 MAFA MAFK MALT1 MAN2B2 MAP1LC3B MAP1S MAP2K3 MAP2K4 MAP3K10 MAP3K5 MAP3K7CL MAP4K4 MAP6D1 MAP7D3 MAPK11 MAPK12 MAPK6 MAPK9 MAPRE3 MASP1 MAST3 MAT2A MBD3 MBD6 MBOAT1 MC1R MCC MCF2L MCMBP MCOLN1 MCOLN2 MCRIP2 MCUR1 MDC1 MED16 MED29 MED31 MED7 MEF2B MEGF6 MEI1 MEIG1 MEIOB MESP1 METTL13 METTL16 MGAM MGAT1 MGAT2 MGAT5 MGAT5B MGST1 MGST2 MICAL3 MICALL1 MICALL2 MICOS10 MINDY4 MINK1 MIPEP MIS18A MKNK2 MKRN3 MLF1 MLYCD MMAB MMEL1 MMP17 MNT MOB2 MOB3A MOG MORN1 MORN3 MOV10L1 MPC1 MPI MPND MPP2 MPST MPZL1 MRAP2 MRGPRE MRM3 MRPL18 MRPL28 MRPL34 MRPL41 MRPL52 MRPS25 MRPS6 MRTFB MSC MSRB1 MSRB2 MSX1 MT1F MTA3 MTARC2 MTCL1 MTERF4 MTFR2 MTM1 MTOR MTUS1 MUSTN1 MVB12A MVP MX1 MX2 MYADM MYADML2 MYH1 MYH15 MYH2 MYH7 MYLIP MYLK2 MYO10 MYO16 MYO18A MYO1C MYO5B MYO9B MYOM2 MYRF MYT1 MYZAP MZF1 N4BP1 NAA15 NAGLU NANOS1 NAP1L5 NAT14 NAT16 NAT2 NATD1 NBDY NBL1 NCAPH2 NCK2 NCOA1 NCOR2 NCR3LG1 NDOR1 NDUFAF8 NDUFB1 NDUFB7 NDUFC1 NDUFV1 NEFH NEK10 NEK4 NEK6 NELFA NEU4 NEURL4 NFAM1 NFATC1 NFATC2IP NFIX NFKBID NFYA NGEF NINJ2 NIPAL4 NKIRAS1 NKX3-1 NLRP6 NMRK1 NMT1 NOC2L NOL11 NOM1 NOP14 NOX5 NPC1 NPIPB13 NPIPB7 NR2C2 NRARP NRBP1 NRF1 NRG4 NRIP2 NRP2 NRXN2 NSDHL NSMCE1 NSMCE4A NSMF NSUN4 NSUN7 NT5C NTAQ1 NTF3 NTHL1 NTMT1 NTNG2 NUAK2 NUDT19 NUDT2 NUDT4 NUP133 NUP160 NUP88 NUPR1 NXN OAS2 OCIAD1 ODAD2 ODAPH OLAH OLFM1 OLFM2 OLFML2A OPRD1 OPRL1 OR2H2 OR52N4 ORM1 ORM2 OSCAR OSGIN1 OSTF1 OSTM1 OSTN OXT P2RX6 P2RY1 PABPC4 PACSIN1 PACSIN3 PADI2 PAK1 PAK6 PANO1 PANX2 PAQR5 PAQR6 PAQR9 PARD6A PARD6G PARN PARP1 PAX8 PCBD1 PCBD2 PCBP2 PCCA PCDHA11 PCDHA4 PCDHB11 PCDHB6 PCDHB9 PCDHGA5 PCDHGC5 PCGF2 PCGF3 PCK1 PCNX3 PDCD1 PDCD11 PDCD6 PDE10A PDE11A PDE1C PDE2A PDE3A PDE4B PDE6B PDE8A PDE9A PDGFA PDGFRA PDIA6 PDK3 PDRG1 PEBP4 PEF1 PEX11G PFAS PFDN5 PFKL PGAM5 PGGHG PGPEP1L PGS1 PHETA2 PHLPP1 PHYH PHYHIP PI16 PICALM PID1 PIDD1 PIEZO2 PIF1 PIGQ PIK3CD PIM3 PINK1 PIP5K1C PITHD1 PITPNM3 PIWIL4 PKD1L1 PKN3 PKP3 PLA2G6 PLAAT2 PLAGL1 PLBD1 PLCE1 PLCG2 PLEC PLEK2 PLEKHA1 PLEKHA6 PLEKHB1 PLEKHF1 PLEKHG3 PLEKHH2 PLEKHM2 PLIN4 PLPP2 PLPP7 PLXNA1 PMM2 PNKD PNPLA3 POFUT3 POLA2 POLQ POLR2J POLR2K POLR2L POLR3D PPARG PPFIA4 PPIA PPIF PPIL4 PPL PPM1J PPM1M PPP1R13L PPP1R2 PPP1R27 PPP5C PPRC1 PRAG1 PRCD PRDM10 PRDX2 PRELID3B PRIM1 PRKAR1A PRKAR1B PRKCH PRKCSH PRKCZ PRM2 PROB1 PROM1 PROM2 PROZ PRPF19 PRPF8 PRR15 PRR29 PRR33 PRRG4 PRXL2B PSCA PSD3 PSMA5 PSMB8 PSMD3 PSME2 PSMG3 PSMG4 PSRC1 PSTPIP1 PTBP1 PTDSS2 PTGR3 PTH2R PTK2B PTK6 PTP4A2 PTPN23 PTPRJ PTPRS PTTG1IP PUS1 PUSL1 PWP2 PXDN PYCR1 PYCR3 PYGB PYGL PYHIN1 PZP QPCT QSOX1 R3HCC1 RAB11B RAB11FIP3 RAB17 RAB18 RAB1B RAB20 RAB24 RAB29 RAB3D RAB4A RAB6B RABEPK RAC3 RAN RANBP3 RARRES1 RASA3 RASAL1 RASD2 RASGEF1A RASL11A RASSF4 RBAK RBFOX2 RBFOX3 RBM17 RBM38 RBMXL2 RBP2 RCBTB1 RCN3 REEP4 REEP6 RER1 RET RFNG RGL2 RGS14 RGS7BP RHBDF2 RHBDL2 RHOB RIBC2 RIMBP2 RIOK3 RIOX1 RIPK2 RIPOR3 RLBP1 RMND5B RNASEH1 RNASEH2A RNASET2 RNF157 RNF175 RNF186 RNF208 RNF213 RNF39 RNH1 RNLS RNMT RNPS1 ROGDI ROPN1B RPA1 RPL21 RPL22 RPL35 RPL36 RPL3L RPL5 RPLP2 RPP21 RPP25 RPRD1B RPS10 RPS21 RPS23 RPS9 RPSA RRP12 RTL8A RTL9 RTN4R RTN4RL1 RTP5 RUNX3 RWDD2B RXRA RYR1 S100A1 S100A10 S100A13 S100A14 S100A16 S100A2 S100A5 S100B S100PBP S100Z SACK1A SACK1D SACM1L SAE1 SAMD11 SAMD5 SAMSN1 SAPCD2 SBSPON SCAMP1 SCAMP2 SCAMP4 SCCPDH SDCBP SDHAF3 SDK1 SDS SEC11C SEC13 SEC14L5 SELENOO SELENOS SEMA3D SENP3 SEPSECS SEPTIN1 SERINC5 SERPINA3 SERPINB6 SERPINF1 SERTM1 SETD2 SETX SF3A2 SF3B6 SFTPC SH3RF2 SH3TC1 SHD SHISA4 SHISAL1 SHISAL2A SHKBP1 SHQ1 SIAH1 SIDT2 SIGLEC10 SIGLEC11 SIGLEC16 SIKE1 SIPA1L3 SIRAL1 SIRT7 SIX5 SKP1 SLA2 SLC10A7 SLC11A2 SLC12A8 SLC15A2 SLC15A4 SLC16A13 SLC16A5 SLC17A5 SLC18A2 SLC1A7 SLC23A1 SLC24A1 SLC25A16 SLC25A42 SLC25A5 SLC26A3 SLC26A4 SLC28A2 SLC29A4 SLC2A9 SLC34A3 SLC35D1 SLC35E1 SLC37A1 SLC39A3 SLC39A4 SLC39A7 SLC43A2 SLC43A3 SLC44A3 SLC49A3 SLC4A1 SLC52A2 SLC68A1 SLC6A1 SLC6A12 SLC6A13 SLC6A16 SLC6A6 SLC7A2 SLC7A7 SLC9A1 SLC9C1 SLCO1B3 SLCO2B1 SLFN11 SLFN14 SMAD6 SMG5 SMG6 SMIM13 SMIM45 SMOC2 SMPD4 SNAP23 SNAPIN SNCB SNORC SNRNP70 SNRPD1 SNRPN SNTG2 SNX20 SNX8 SNX9 SOBP SOHLH1 SOWAHA SOWAHB SOX13 SPACDR SPATA17 SPATA22 SPATA33 SPATC1 SPDYE16 SPEF1 SPEN SPHK1 SPMAP2 SPNS2 SPNS3 SPPL2A SPRED1 SPRR2G SPRR3 SPSB1 SRCIN1 SRMS SRP19 SRP68 SRSF3 SS18L1 SSC5D SSH3 SSU72 SSUH2 ST13 ST3GAL1 ST6GALNAC3 STAB2 STAC2 STARD4 STEAP2 STIMATE STING1 STK17B STK31 STRN STX16 STX1A STX2 STXBP5 SUDS3 SUGP2 SULT1A2 SULT2B1 SUMO4 SUPT16H SURF1 SURF2 SURF4 SURF6 SUSD2 SUSD5 SYK SYNDIG1 SYNE4 SYNGR1 SYNGR2 SYNGR3 SYNJ2 SYP SYT14 SYT9 SYTL4 TACC2 TACC3 TAF13 TAF4 TAFA3 TANGO6 TAP1 TAPBP TAS2R3 TAS2R5 TASOR2 TBC1D16 TBC1D30 TBX15 TBXA2R TCAF1 TCEAL8 TCERG1L TCF19 TCF3 TCF7L1 TCHH TCIRG1 TDRD12 TDRP TEAD4 TECR TEKT5 TEKTIP1 TERF2IP TESC TEX261 TEX264 TEX29 TF TFDP1 TFF3 TFR2 THAP3 THAP6 THEM4 THEM5 THEM6 THPO THY1 TICAM1 TIFA TIMP2 TIMP3 TIRAP TJP1 TLE5 TLN2 TLR1 TLR10 TLR3 TM4SF19 TMC2 TMC3 TMC7 TMCC1 TMCC3 TMEM108 TMEM129 TMEM132B TMEM151A TMEM156 TMEM161A TMEM163 TMEM169 TMEM170A TMEM184A TMEM186 TMEM205 TMEM220 TMEM233 TMEM235 TMEM238 TMEM25 TMEM250 TMEM254 TMEM255B TMEM266 TMEM39B TMEM44 TMEM54 TMEM80 TMIE TMPRSS13 TMPRSS3 TNFRSF10A TNFRSF1B TNFRSF4 TNFSF12 TNNI2 TNRC18 TNRC6A TNXB TOB2 TOGARAM2 TOP1MT TOPBP1 TOR4A TP53AIP1 TP53I13 TP53RK TP73 TPD52 TPD52L2 TPM1 TPSAB1 TPSD1 TPSG1 TRAK1 TRAPPC11 TREH TRIM10 TRIM16 TRIM2 TRIM47 TRIM74 TRIM9 TRIR TRMT44 TRMT6 TROAP TRPM7 TRPV2 TRUB1 TSC2 TSEN34 TSHZ1 TSKS TSNARE1 TSPAN10 TSPAN13 TSPAN17 TSPAN31 TSPAN4 TSPEAR TSPO TST TTC1 TTC34 TTC9B TTPA TTYH3 TUBA3D TUBB4B TUBE1 TUBG2 TUBGCP3 TULP2 TXN2 TXNRD2 TYMP U2AF1 UBA2 UBA5 UBALD2 UBE2G1 UBE2I UBE2L5 UBE2Q2 UBE3A UBE3C UBE4B UBL3 UBR2 UBTF UBXN11 UBXN8 UCP2 UFSP2 ULBP1 ULK1 UMPS UNC119B UNC45B UNG UQCC2 UQCC4 USF3 USH1C USP10 USP2 USP22 USP3 USP39 USP43 USP7 UTF1 UTP18 UTP25 UXS1 VAMP1 VAMP4 VAPA VAV1 VIPR2 VPS53 VSIR WARS1 WASHC2A WDR25 WDR37 WDR43 WDR45B WDR47 WDR86 WDR90 WDR91 WDR97 WHRN WIPI1 WIPI2 WIZ WNT2B WNT7A WWP1 XPO6 XPO7 XRCC1 XRCC3 YBEY YDJC YEATS4 YES1 YIPF3 YKT6 YRDC YTHDF1 YWHAQ ZBTB21 ZBTB3 ZBTB42 ZBTB46 ZBTB6 ZC3H10 ZC3H3 ZC3HC1 ZCCHC8 ZDBF2 ZDHHC5 ZDHHC8 ZFAND2A ZFHX3 ZFP14 ZFP2 ZFP57 ZFPM1 ZFX ZFYVE28 ZIM2 ZKSCAN8 ZMIZ2 ZNF114 ZNF138 ZNF154 ZNF185 ZNF205 ZNF229 ZNF264 ZNF275 ZNF276 ZNF32 ZNF324B ZNF343 ZNF347 ZNF384 ZNF398 ZNF425 ZNF429 ZNF43 ZNF436 ZNF441 ZNF467 ZNF468 ZNF491 ZNF493 ZNF497 ZNF503 ZNF511 ZNF517 ZNF549 ZNF571 ZNF575 ZNF597 ZNF611 ZNF628 ZNF639 ZNF653 ZNF655 ZNF669 ZNF676 ZNF680 ZNF682 ZNF696 ZNF701 ZNF708 ZNF714 ZNF726 ZNF765 ZNF776 ZNF79 ZNF813 ZNF835 ZNF84 ZNF85 ZNF852 ZNF90 ZNF98 ZSCAN1 ZSCAN22 ZSCAN5A
